Paper: PMC4583355
Source: Rummagene, which extracts columns of genes from supplementary tables. Genes are given as human symbols even where the study used another organism, and not in the table's order.

Column: v1.xml-Table_I-Dyskeratosiscongenita
Genes (8): CTC1 DKC1 NHP2 NOP10 RTEL1 TERT TINF2 WRAP53

Column: v1.xml-Table_I-Diamond-Blackfananemia
Genes (9): GATA1 RPL11 RPL5 RPS10 RPS17 RPS19 RPS24 RPS26 RPS7

Column: v1.xml-Table_I-Fanconianemia
Genes (10): FANCA FANCB FANCC FANCD2 FANCE FANCF FANCG FANCI FANCL FANCM

Column: v1.xml-Table_I-Congenitalneutropenia
Genes (8): ELANE G6PC3 GFI1 HAX1 JAGN1 TCIRG1 VPS45 WAS

Column: v1.xml-Table_I-OtherinheritedBMF_MDS
Genes (10): ABCB7 ANKRD26 ATM ATR ATRX CDAN1 MPL NBN SBDS SRP72

Column: v1.xml-Table_I-FamilialMDS_Leukemia
Genes (6): CBL CEBPA ETV6 GATA2 PAX5 RUNX1

Column: v1.xml-Table_I-AML_and_MDS
Genes (17): ABL1 ASXL1 BCL2L11 BCOR BCR BRAF DNMT3A EZH2 FLT3 IDH1 IDH2 JAK2 KIT KMT2A KRAS MET NPM1

Column: v1.xml-Table_I-Immunodeficiencies
Genes (16): NRAS PML PRPF40B RARA RPS14 SF1 SF3A1 SF3B1 SRSF2 STAG2 TET2 TP53 U2AF1 U2AF2 WT1 ZRSR2

Column: v1.xml-Table_I-Unnamed_8
Genes (10): ADA AK2 DCLRE1C IKZF1 LIG4 NHEJ1 PGM3 RAC2 RAG1 RAG2
